Source: Rummagene, which extracts columns of genes from supplementary tables. Genes are given as human symbols even where the study used another organism, and not in the table's order.

Genes (13): ANKRD31, BCL11B, BCL2, BDNF, DLEU7, FTO, KDM2B, MSRB3, POC5, PRIM1, ROBO2, SNAP91, STK33
Column: v1.xml-Table_2-Gene

Paper: PMC13154231
